Source: Rummagene, which extracts columns of genes from supplementary tables. Genes are given as human symbols even where the study used another organism, and not in the table's order.

Genes (14): PTPRC NCAM1 CD28 SDC1 CD14 CCR7 IL6 B3GAT1 CD38 CD19 CD8A IL15 CD4 TNF
Column: 12979_2020_186_MOESM1_ESM.docx-0-Surface_antibody
Caption: The complete list of antibodies used for the experiments is shown in Suppl. Table **1**  Additional file 1

Paper: PMC7251898
